Source: Rummagene, which extracts columns of genes from supplementary tables. Genes are given as human symbols even where the study used another organism, and not in the table's order.

Genes (9): CAPZB, CHRNB4, CRYZ, PPP3CA, PRRX1, THSD4, THSD7A, UVSSA, XRN2
Column: v1.xml-Table_4-Positional

Paper: PMC10150587
